Paper: PMC12286862 (part 1 of 4)
Source: Rummagene, which extracts columns of genes from supplementary tables. Genes are given as human symbols even where the study used another organism, and not in the table's order.

Column: 41586_2025_9141_MOESM6_ESM.xlsx-NuFANCI_KSx1_v_noKS_t-test-Gene_names; 41586_2025_9141_MOESM6_ESM.xlsx-NuFANCI_KSx2_v_noKS_t-test-Gene_names; 41586_2025_9141_MOESM6_ESM.xlsx-NuFANCI_FG_v_noKS_t-test-Gene_names; 41586_2025_9141_MOESM6_ESM.xlsx-NuFANCI_KSx1_v_KSx2_t-test-Gene_names; 41586_2025_9141_MOESM6_ESM.xlsx-KSx1_FANCI_v_F_G_FANCI_t-test_d-Gene_names; and 2 more
Genes (1279): PEBP1 DPF2 TOP2A SART3 CPSF7 PABPC4 CKS1B DNMT1 NOP56 CDV3 C11orf98 FAM204A RPF1 HNRNPF SAP18 UBE2M RPS27 CHAF1B HNRNPUL2 LMNB1 YY1 PAICS THYN1 NME2 PAPOLA TTF1 PPP1R8 MYL6 RPL14 ZFP91 SPAG7 LTF CIRSR ETF1 GTF2E1 CWC25 SMU1 TLK2 PA2G4 IMPDH2 POLE3 EIF4A1 KRR1 RPA3 JPT1 URB1 PHC3 HP STIP1 GTF3C2 SMARCC1 BPIFB1 FUBP1 DDX54 SCAF11 MTREX DDX46 RAVER1 NASP PDCD5 DDX55 ZC3H13 RASGRP1 PPP2R1A XRN2 NOP58 TMOD3 EIF1 SPRR3 ZNF512 SF3B1 NELFA PSMD4 H1-0 MECP2 DSN1 CCT7 EXOSC9 EIF4H PPIE LIG1 PDLIM7 DAZAP1 DDX51 ZNF207 SNRNP200 PPIL4 ELOB BLM FTSJ3 PAK2 DDX27 HSPA4 GAPDH FKBP4 TPM3 NUCKS1 LLPH HDGFL2 DHX38 WDR74 POLR1C ILF3 ZNF768 TERF2IP RNF40 MACROH2A2 ABCE1 RSBN1L PSMC2 CDK12 RECQL5 IK SH2D4A GTSF1 DGCR8 SERPINB4 UTP3 COIL RPP25L SENP3 MPHOSPH6 CREBBP VAT1 BAZ1A PCNP CCT6A ZRANB2 UTP6 EXOSC7 RPS12 RPL22 UTP14A RAD51AP1 PCBP1 ATP5F1A HMCES ERCC3 CCDC12 CWC27 NAP1L4 HMGXB4 IRF2BPL RIF1 HMGB3 CSTF2 U2AF2 PTBP1 SCAF4 CDCA2 NOSIP SBDS RRP1B ELOC RPL27 CTR9 TUBB XRCC1 GRB2 CDKN2AIP ISY1 TBL3 YWHAE NOM1 USP39 RRP15 APTX DDX23 EIF3A CAPZA1 EXOSC2 EEF1B2 TFIP11 EIF2AK2 UHRF1 H1-10 HJURP NKAPD1 HSPA9 RBM14 U2SURP PAPSS1 SLC25A5 ZNF326 RPL3 SOD1 RPS5 GRWD1 RCC2 THUMPD1 RRBP1 ANLN TOP1 POLDIP3 DDX31 ATXN2L PPP4R2 CBX5 TCP1 DCAF13 ILF2 BIRC5 KIF22 S100A7 RPL26L1 TAF4 ZNF787 MAPRE2 YWHAG EBNA1BP2 SLTM ZC3H18 CHRAC1 EIF1AD SET TCF7L2 EML4 WDR18 PRPF8 IRF2BP2 HARS1 RRN3 GTF2F1 POP1 TERF2 GNL3 RPF2 MSI2 PRPF19 POF1B DNAJB1 MED1 ZCCHC7 SMNDC1 ABT1 RBM15 LGALS3 MCM3 UTP25 NAP1L1 ARG1 PSMA7 CCDC59 CHLSN RANBP2 KIF5B BLMH CANX NOP10 RPS17 LMNB2 MORF4L1 NAT10 SUPT6H RBM5 CBX3 WDR36 RNF113A RPL7L1 MCRS1 AZGP1 HMGN5 EWSR1 TRMT61A YWHAZ NCAPD3 ARID2 ZNF512B ZCRB1 UBAP2L KHDRBS1 CCAR1 HCFC1 SRSF11 TPI1 RBBP5 HSPB1 CRIP1 HNRNPU SPTY2D1 PIN4 BCLAF1 TRMT1 CRNKL1 DDX50 GNL2 CCT4 MNAT1 FABP5 USO1 NPM3 NOC2L NSA2 JUP SERPINB1 RPS6 MRTO4 UBQLN4 ERH TGM3 POLR1A SUMO2 NIPBL PTGES3 TOP2B PRC1 FUS SF3B4 RPLP1 CMPK1 EXOSC4 APEX1 LARP1 ARGLU1 RPS4X PNN PQBP1 NUSAP1 MAZ SRSF2 PDS5B CDYL MYL12B SARS1 INO80C SLU7 RPL18A EIF3D EXOSC6 ZNF22 UBQLN1 BCCIP RBM34 SDR9C7 UBTF NOP53 STRAP FRG1 LYZ TEX10 ZNHIT6 CLSPN RPL10A HNRNPD HNRNPA3 SUB1 CHEK1 PRPF31 COTL1 SF3B6 POLR3G GATAD2A SEPTIN9 CTNNBL1 G3BP1 THRAP3 PDIA3 SMARCE1 POLR1G FCF1 PDS5A PPP1R10 SNRPA1 SDAD1 PRDX1 CKB DNAJA1 PAF1 CCAR2 PLRG1 ALDOC TOMM34 RRP1 METTL3 CFL1 IQGAP1 ARL6IP4 MIF PIN1 ENY2 SIN3A RMP64 RPL38 NFRKB SF3A3 RBM26 EXOSC10 INCENP SKP1 NOL10 CCT3 HNRNPC SUMO1 RACGAP1 RBM25 GTSE1 SRFBP1 SLX9 SMC1A RBM42 ACTN4 EIF5 GTF3C4 CWF19L2 G3BP2 DSC1 ATRX SCAF8 PAPOLG RPL13A MDH1 MSH6 RPL6 GLO1 SNRPB2 UFD1 LUC7L2 HNRNPH1 EIF3G ACTL8 PSMC3 DSG1 ACTB DDX42 SEPTIN11 PKM USP5 DCD CENPQ MACROH2A1 PRPF39 ALKBH5 RPS2 RBM10 SRRM1 DSP SF3A2 YWHAH LDHA SCML2 EIF3M CSTF3 SNRNP70 PFDN2 BBX SRSF10 AHCY ZMYM4 POP7 DHX30 POLR1B PCLAF KRI1 P4HB ZNF668 TXN DDX39B PDCD6IP EXOSC1 PSMC4 EIF2B4 CDSN ELOA PPL ANXA1 LRRFIP1 EIF6 GTF2B CLASRP NHERF1 MAK16 RPS21 UBE2L3 PDIA4 RANBP3 CENPC PHF23 NACA TAF15 SYF2 HSP90AA1 RNPS1 BAG6 PRPF6 PAK1IP1 GINS3 AHCTF1 PHF10 ACIN1 YTHDF2 CTCF TGM1 CFDP1 ELAC2 PHPT1 MIS18BP1 MBNL1 RNASE7 PHB1 RPS14 DNTTIP2 CEBPZ SYNCRIP TSPYL1 CDC5L CPSF6 DDB1 H2BC21 RPL17 HMGN1 DBN1 HYOU1 FSCN1 DHX8 NOP16 SUPT4H1 FAM50A CHD2 NUP50 SNRPD2 BOP1 ZNF217 TOE1 RPRD1A RPS20 RBBP7 ZNF638 TBCA RPS11 ATF7IP TRA2B EIF4A3 VCL ESF1 CDK7 CSTA DNAJC8 MKI67 MORC2 RPS29 DDX49 ZCCHC9 DDX18 MDC1 RPL18 PRDX4 CCT5 MPHOSPH8 EEF1A2 C1orf52 MLLT10 ELAVL1 SBSN PSMD2 CKAP5 GPKOW H4C1 CDK1 TPX2 SNRPD3 ILKAP TSR1 RPS13 NVL YJU2 PDCD11 NOP2 CDC20 SERBP1 XPC PFDN5 CSE1L CCT8 HSP90B1 RPL32 GSN RPL23A CSTB SNIP1 SMARCAD1 HNRNPL BPTF DDX17 MFAP1 RPL7A TRMT1L RBM4 NAF1 HIRIP3 KARS1 EIF2S2 SRSF5 GPATCH4 SMARCA5 UTP15 CBX2 MORF4L2 TCEA1 CBX1 HSP90AB1 S100A10 WDHD1 RPS19BP1 RPLP2 QSER1 PYM1 PHF5A RDX MTDH EXOSC3 NUP153 TENT4B CCDC137 SLBP C1QBP ZFC3H1 HDLBP DDX10 EEF1G HSPD1 LUC7L3 NAA10 TMA16 CHD4 GGCT XRCC4 LDHB CHD1 THOC2 LCOR NOLC1 RPS9 XPO5 POLR2K RBM33 PRPF3 CWC15 PSME3IP1 LARP7 KPNA3 RBBP4 RPL19 NHP2 RAN RTCB RRP7A RPL22L1 RBM19 HMGA1 RAD23B RYBP ASPRV1 YARS1 DHX37 PPID RPA1 SGO2 CCDC82 C1orf35 MTPN POLR2F RBBP6 SNW1 PPIA AKAP8 STEEP1 ZNF24 GATAD2B PLEC UTP23 NKAP H2AX ASH2L NUP214 RFC4 SF3A1 ARHGDIA PPP1R12A FBL TRIR S100A4 DIDO1 BAG2 TSLIG2 ALDOA ORC2 AATF NSRP1 ISG20L2 FIP1L1 ZC3H8 NUFIP1 HNRNPA0 NUP98 BUD13 FASN FGB EXOSC5 NMT1 CCDC86 PSMA2 HNRNPR HSPE1 SF3B5 BMS1 DHRS2 RPS3 CETN2 PPA1 EEF1D CENPU HMGA2 DHX33 COPS3 DFFA NOP14 PARK7 FGA REXO4 CCDC124 VCP SERPINA12 SRSF9 SURF2 HNRNPAB NKTR CIAPIN1 WDR3 XRCC5 FGG NONO CHMP1A FLNA CHAF1A RPS19 RBM28 EIF4G1 NPLOC4 MDN1 RPS16 LEMD3 H3-7 SMC4 RPP30 ZNF281 RPRD2 RGS10 NELFE HDGF SRSF7 ATAD3A SFPQ S100A9 HEATR1 RPUSD2 DEK HTATSF1 CACYBP ALYREF RPP38 HP1BP3 ARID1A PSMC3IP LRIF1 GSS ZNF629 LRRC59 ZNF280C CTTN CDK13 CTSD RPS7 CLIC1 CCNT1 CKS2 RBM6 CMSS1 RPS24 RPS15 RPRD1B WBP4 HMGN2 PRDX5 YTHDC1 MPHOSPH10 TKT PGK1 RPA2 PRKDC RBMX MUC5AC GMPS AHNAK CWC22 CDC37 S100A8 MRPL12 SRSF3 CCT2 KIFC1 RTRAF ERLIN1 PRDX6 SERPINH1 DDX41 INIP EP400 LGALS7 EVPL FLYWCH2 FSAF1 RBM8A HINT1 ANP32E NUDC PSIP1 CDK9 TOPBP1 EZR NME1 FOSL1 PRPF38B GMNN ESS2 UBE2I MYH10 SSB H1-2 DUS3L EIF2A GTPBP4 BAZ2A PNPO MBD3 RPL23 STMN1 ERICH1 RPS15A SF1 DR1 SNRPA IPO7 SRSF1 WDR46 RPL26 UBA1 DIMT1 RSL1D1 CHAMP1 EDF1 CCNT2 SRBD1 TCF20 DUSP11 TALDO1 KDM2A CRKL NGDN ZNF106 DDX24 RPL24 WDR70 LETM1 SLC4A1AP JCHAIN RPL13 PARN CHORDC1 POLR1F PPHLN1 ADAR PGD UTP18 NUP35 RUVBL2 RPL36 RANGAP1 C19orf53 RCL1 HEXIM2 GSTP1 PRP4K SRRT PPIH HSPA8 RTF2 RPL35A DSC3 LENG1 MTA2 CBX8 PRDX2 NKRF DDX1 RBM7 NUDCD2 PRRC2A MCM5 HEXIM1 UBXN1 XRCC6 RBM22 EHMT2 CHERP RSL24D1 RSBN1 YBX3 RPL29 MAPK1 ZNF48 KPNB1 PDLIM1 NSD2 RPL28 HNRNPDL S100A16 CSNK2A2 PIGR DNAJB6 SERPINB12 DDX52 DNAJC9 SNU13 MAP2K1 WAC KTN1 WDR75 NXF1 YLPM1 FOXK2 RNF2 GSDMA LGALS1 SSBP1 HNRNPLL WIZ PRCC BCAS2 RPS27L ZC3H11A ZNF830 YWHAB KMT2A SMARCA4 NUP62 CIRBP ACTG1 TLN1 CTSG HNRNPK ZC3H4 IMP4 SF3B2 H2BC4 S100A11 TRIM28 SUPT16H WDR12 POGZ FEN1 KAT7 SARNP GAR1 CDCA8 IVL STAU1 RPS8 RANBP1 CDC40 SP1 SAP30BP XPA TFDP1 GTF2E2 SFSWAP LSM14B SMC6 TAGLN2 POLA1 JUNB API5 KIF2C LIG3 TMPO UTP20 DKC1 SUGT1 KHDC4 LASP1 MTAP ECM1 WBP11 SRSF6 RTF1 ZFR RALY KPNA2 RPL31 CSRP1 WDR43 RBX1 UNG ENO1 LMNA HBS1L RPL5 HNRNPA2B1 CACTIN PPM1G HMGB2 PNO1 RPL8 TXNDC17 NOC3L S100A14 TRIP12 POP4 WAPL RPS10 RPS28 ANP32A POLR2A EMG1 RFC1 GTF2F2 RSF1 SNRPE SRSF4 DNAJC7 PSMD1 PWP2 MCM2 PLIN3 VAPA PES1 NEDD8 JMJD1C AFF4 RPS23 BAG3 SNRPC PINX1 NARS1 ACP1 XIRP1 VRK1 RRP9 OGFR RPL9 TSLIG3B FAM76B H2AC21 RNF169 PPIB CD2BP2 RNMT SMC3 PHF6 CHD8 KDM3B YBX1 TRMT112 SRP14 BTF3 PHF2 DOT1L PSME1 SMC5 WDR89 JUND CASP14 PRPF40A MAPRE1 CIZ1 EIF3B RNF20 PSME3 SYMPK EXOSC8 BRD7 NSFL1C CGGBP1 PGAM1 SNRPD1 CNN2 CENPV FLNB EPB41L2 RBM39 HELLS SART1 WDR1 CSNK2B KIAA1143 NUDT21 SFN RPS3A DDX47 ARPC1B SRP9 HSPA5 ZNHIT3 RRP36 EIF5B UPF3B TCERG1 POLD3 ZCCHC17 PCNA RPL34 UTP4 MYBBP1A PPIL3 TP53BP1 SETX BRIX1 SMN1 LY6D NOL7 SERPINB3 KHSRP MPO KIF4A NSUN2 RRP8 EEF2 S100A2 TPR CAT PSPC1 PCBP2 VIM PPP1CC S100A12 GNL3L AP3D1 RRP12 C9orf78 CALML5 PABPN1 UTP11 CAND1 LAS1L H2AC6 IWS1 RPL36A POLR1E AK6 SAFB POLR2H BUD31 RPL21 UBE2T EIF3J RPS18 MDH2 MCM4 SMC2 JPT2 ZC3H14 MRNIP EHMT1 ZCCHC8 PSMC1 TPT1 RPL11 PPAN DDX21 RPS25 FKBP5 RRS1 DDX6 ZNF318 USP36 PCMT1 SCEL NUMA1 RBM3 KRT9 MAP4 DDX56 ADNP MAGED2 TCOF1 PPP1CA ESD RPTN GPATCH8 NCBP3 PRPF4 RPL7 SUGP1 EFTUD2 NUCLEOLIN LEO1 RBM27 CREB1 RCC1 RPL15 RUVBL1 INTS12 TUBB4B PDAP1 POLR1D GTF2I NOL6 RBM17 SURF6 RAD18 DCUN1D5 FKBP1A PIP DMAP1 PARP1 MATR3 HNRNPM EYA3 RPL27A CRNN NOL8 BAZ1B PSMD9 SUZ12 YWHAQ MSN H2BC13 MRGBP ABCF1 CDC73 SRRM2 RPL12 PUS7 DHX9 NFATC2IP POLR2L NPM1 FAU BOLA2 SHTN1 CHTOP EPRS1 NOL11 DDX5 KIN NIP7 HNRNPUL1 LYAR DHX15 RPL35 IMP3 SSRP1 PHIP BANF1 AFF1 RAD21 S100A13 C8orf33 HLTF BRD2 PUF60 MED15 TIMELESS MUC5B FKBP3 NOL12 ANXA5 H2BC26 MEPCE NIFK SON DBR1 GTF3C3 BYSL RPL4 PUM3 GLOD4 NSD3 ZNF593 PELP1

Column: 41586_2025_9141_MOESM7_ESM.xlsx-HEK293TuntrvsHEK293Tegfp-gene_id; 41586_2025_9141_MOESM7_ESM.xlsx-HEK293TuntrvsHEK293Tegfp-gene_name
Genes (98): CLDN5 GARIN1A ALB SRMS SSC5D P2RX3 PYGM PTPN22 NBPF14 LHFPL4 DNAH17 MGAM NBPF12 CATSPERD FGF22 ABCC2 DRP2 MYO1A REELD1 GRB7 HSPA6 NLGN3 GABRR1 CDH5 PTAFR DNAH1 CCDC154 PKD1L1 OVGP1 TOR4A DNAH12 NLRC4 SLC49A3 JSRP1 HPX MYH15 BTBD2 AMH TNFRSF12A DUSP8 RAPGEFL1 FOSL2 CORIN GABRR2 AVPR2 PCK2 SCRN2 HRH4 CHAC1 ACTA1 EPS8L2 SLC6A13 PLCH2 MYH3 NBPF10 ANKRD1 NBPF26 TNXB CFAP251 KCND1 SLC39A2 TRARG1 SLC6A9 TG DDIT4 NBPF19 NEB SLC5A11 SHISA4 CUBN ABHD14B UNC13D CASS4 ADAM8 VWCE TRIM29 LEFTY1 ELAPOR1 FERMT3 ANKLE1 SLC33A2 ACP4 MRC1 NHLH1 AOX1 CTSK TMEM240 PRSS3 PTK6 ASB5 TLX1 ZBTB21 TPH1 MOBP COPZ2 C4A INHBA CTSS

Column: 41586_2025_9141_MOESM7_ESM.xlsx-HEK293TwtvsHEK293Tegfp-gene_id
Genes (2246): CYB561D1 DIRAS1 KANK4 AKR1A1 NCOA3 KLF10 CHMP7 ARL3 ZCCHC24 TXNL1 SRPX TRIM6 GCM1 TSPYL2 KAZN TNKS CENPB P2RX3 HOXA10 SLC27A3 SLC16A4 SSC4D CBX2 PLAA CHD9 ZNF764 PKLR ZNF425 LMOD2 SLC35G2 SAXO1 FAM89A SELENBP1 TRIM46 MMAA NDUFC1 WTAP SMTNL2 STAC3 GRIN2B PLPP7 IL32 AOX1 MXRA8 BRSK1 RNF113A ELAVL2 LBX2 DUSP19 CHD8 NPY1R ARRDC3 PRAC1 TPBG NLRP9 TRIM29 DNAL1 BTN3A1 MRPL17 AMHR2 PRRT1 EEF2K PRELP XKR8 MYLK RASSF7 ABCC11 STK38 CDH12 NPTX2 HOXB7 TIFA CALHM5 TFAP2C CHD2 NSUN6 TRIM23 ZNF341 USP44 EGR1 TRIQK XPA S1PR5 RHPN2 FUT8 USP38 TGIF1 PLXNB3 FBXW4 ACCS GPD1 CHST15 HPS5 ANXA9 TMEM177 CAPN3 RBM27 SLC9B2 TUFT1 PRKCQ PTPN7 TBX4 TEKT2 LRRN4 CCDC191 BICRAL CEP44 MVP ALOX12 CASS4 AIMP1 CRISPLD1 GPC4 F13B MAFF DRC8 DCHS2 C2orf72 NKX3-2 SGK2 CREBRF FRMD3 GAP43 CRLF3 ALPK3 MIPOL1 IL11 ELP4 PHOSPHO1 DUSP14 EEIG1 RAMP2 DCST2 SHISA7 SERPINE3 BORCS5 ZIC5 CACNA1G TBX21 SDCCAG8 WNT2B OTUD7B VTCN1 GLT8D2 ALLC MECOM PAQR4 C13orf46 PRMT2IP CDH24 C2orf66 RADIL S100A4 TMC2 SLC5A11 SYT9 IL22RA1 ST6GALNAC3 TMEM169 MYOT SYT7 ARHGEF37 TGFBR2 BRINP3 SFN CHRM5 PDGFA MPZ COL17A1 LOC400499 PPP2R2C MYOM2 DGKH EVX2 H3C11 CELF3 DTX3 SMAD9 FGD6 ACTA1 CAPN8 PAG1 FGF22 KCNIP2 SLC38A2 CNOT4 NECTIN4 VGLL4 ZKSCAN3 CCR10 PPFIBP2 HMMR ITIH3 YTHDF2 SLC35B4 ST7 RCOR2 ZBTB4 SLC45A2 FZD4 TIGD1 ACMSD AOC3 GARIN2 CD101 MGME1 ITIH2 PDE9A ZBTB14 ZNF398 SLC6A12 AKNA MSS51 TTLL6 ZMYM3 ADAMTS7 TIGD3 CLMP RGS3 ECHDC2 FUT4 NPIPB2 TNXB RASSF2 CMTR2 KIAA0040 KLHL15 GABBR2 ARHGAP8 ZDHHC23 ESPNL NR4A1 MAGEE1 PPOX LURAP1 HSF2 ZNF792 ACAN C3orf38 PAX6 PCDHGC3 TIGD5 HOXC10 HMOX1 GGT5 SDHAF1 FLACC1 STARD13 RRH TMEM132E GJB2 DNAH5 SETD1B ACOX1 NDRG2 PPP1R3A TEK MGAM2 GOLGA6A ADAMTS15 NFAT5 STYK1 TMEM40 CREB3L1 BNIPL SPTSSA ZMYND8 LRRC1 EBF4 LRRC39 CPEB4 ZFP92 TMC4 PIK3CD CNPY1 H2BC6 SLC16A11 MSL2 RARRES2 MMP17 ROPN1L HOXB3 ASB5 PUDP NLK CLDN1 INTU NR2F2 LCA5 SLC25A21 MMD SCG3 CYP1B1 NSMAF PHF10 ZHX1 EBF1 LRRN4CL CA4 DOK4 APOBEC2 HTRA3 USP47 TEX19 IRF8 B3GAT2 C5orf34 DMGDH CD80 SH2D6 BGN TFCP2L1 ITGA10 ST8SIA5 C14orf93 EFCAB12 NDNF EYS GNG3 MOBP CHDH RAP1GAP2 F8 TAS1R1 TOPORS CDS1 CPA2 INSRR FNDC7 OTX2 LPXN RMDN2 CYP26A1 SPEF2 PELI3 MAB21L1 IGFBP4 EPOR HTR6 SPEG ESAM CHRM4 IQCN FAM174B SLC16A9 UNC5CL SYDE1 H4C14 GDF6 ZFPM1 NKX2-1 ZFP90 HEATR5A ZNF641 FAM156A SEZ6 ZNF77 TUBA1A SSC5D EGFR SMCO4 CHAC1 MCIDAS C1orf116 CGAS ARRDC4 LHX9 IER5L CFAP95 RPS17 SRMS SCG5 SPN NKD1 S1PR1 UNC5B NKX2-8 C1R MYOZ1 GSTCD TUBB1 GLYAT RBBP6 HORMAD1 PCK1 HEATR4 ABLIM2 TRAF5 BCAS1 NTN5 DCAF4L1 PIGL VRK2 LDAF1 AGBL3 TMEM150A ABCG1 SNCG CLYBL CFAP184 EPHB6 SLC39A1 FIGNL1 POLR2J2 PLEKHD1 DUSP18 TYMP CEACAM19 CD24 IRF6 FOXA1 ARL4C EVC ZNF490 DDAH2 DFFB GATA3 TRIM32 CTXND1 RAPSN DLX1 KCNG3 RTN4R DNAJB4 PRSS35 SCD5 PROK2 HEXIM1 HOXC11 NPAS3 TINCR GNAZ EPHA10 COL1A2 KRT28 USP33 ADAM19 CLP1 LEFTY1 RGS11 CHMP1B RFESD HOXB8 HOXB13 PNMA5 AGER SERPINI1 CERS4 AP5B1 ADGRD2 MYO1A UPK1B CDKN2D KLHL10 OPN4 ACACB GALR2 E2F1 CR2 UCP3 LIMS2 CERT1 ENPP5 NRXN3 KCNJ2 HLA-DMA NECTIN1 DCT TBX19 DRC1 PHF11 RAD51D HOXB1 FAM43A CARMIL1 SCN1B KCTD19 NRTN GOLGA8H S100A2 IQUB LRRC66 TTBK1 SCARA3 PTER FAM131B ANXA4 GNMT BKGD TRAFD1 UMODL1 TMEM250 ID2 TRIM72 CPA1 PLS1 ICOSLG CCNA1 RIC3 HSD17B6 IL20RB TNK1 LRR1 KRT8 MAML3 TBX18 FER1L6 H2BC21 RGMB CARD6 TLL2 PEX6 FIGN ADAMTSL1 PXDN BTN2A1 JPH1 ITGB7 PLAC9 SRL DHX29 IMPA2 ZNF471 COASY REELD1 CCDC170 BCHE EGR2 CYGB KIT FAM167A ANKRD18B NFYC CD109 SACK1F IL23A MEIS2 TMEM236 ARRDC2 ZNF436 MGARP TEX46 TTLL1 DAGLA TMEM271 CAV1 ZNF607 TRANK1 PLCL1 VWCE NR4A2 FASTKD1 ZNF750 HELZ2 ATF7IP NKD2 MEP1B VPREB3 ZMAT1 EMP2 ESRP1 BTBD3 TRPV1 ITPKB S100A3 HSPA12A IL17RE EFNA1 PRIMA1 DRC11L LRMDA C1orf162 ZNF320 ADAMTS3 YPEL4 THBS1 AFAP1 LRFN3 SOX15 VAX1 ABI3BP GRIA4 ADAM12 SLC25A34 KLHL25 RDH12 MXD1 OPN1LW KCNK1 H1-6 EPHA4 ZNF217 FSD2 H2AC25 BDH2 CD300A CBX7 FOXO4 RPS6KL1 ANKDD1B E2F7 HEMGN SPATA1 RIPPLY3 GOLGA8N ESR2 GNAO1 ABCC9 KLF14 FER1L5 MAPK10 TG CCDC78 CTSZ PICALM ELFN2 PCBP4 SLC30A4 NEK7 SUSD5 CLIC5 GTF2IRD2 LPAR1 CXCR4 CPA5 HOXC12 PLEKHF1 DYSF ECM1 RNF151 NFKB1 TAPBPL GPR176 ZNF221 DLL1 CDH5 SOX2 ATP12A UBTD1 TRAF3IP2 ARID4A ATP6V1A ARID4B ZBTB20 RBM47 RASSF9 NEURL1B PTX3 FAM227A DEDD SAP30L TTC6 COX7A1 GRM1 PRRT2 TLCD4 RAB30 ZNF823 RUBCN SLC2A3 VIL1 ABCC12 FBXO21 SERTAD2 WFIKKN2 LOC122455340 PRAMEF12 GATA1 ZFP36L1 PPM1D KDM4E GPSM3 HNF4G ZSCAN31 CCDC106 FLT3 ATP6V1G2 CIART OLFML2A TRPV2 SPANXN5 IFT56 TCEAL9 GALK2 OSTM1 HOXA11 NFE2 CCND1 CELSR2 JAM2 MOCS1 CILK1 ZFP14 TLX2 SLC26A4 GRAMD1B ZSCAN9 FRMD1 NEUROG2 TBX2 SCRG1 PIWIL2 ITGAM JRK FANK1 CD38 CRAT CD70 RSPRY1 GPX8 IDI2 ATXN7L3B TRADD POPDC2 ITGA5 TAF12 RGS4 NIT1 HOXD8 POU3F3 WBP2NL AOC2 FOXO6 KDM5B ARSG MYBPC3 RWDD3 STYXL2 ATG13 C14orf132 ANKRD29 SHLD3 TP53I3 MMP19 VIRMA WSCD1 ATOSB TBC1D24 IRF2BPL CTSK DRC10 RREB1 STAT2 ZNF443 CHD3 KLHL14 ACTR5 DUSP7 TMEM74 TNNT3 MAP1LC3B2 DTX3L DNAJC1 STXBP6 ANKRD34A ZNF224 RASD1 FBXO6 RHCE ALOX15B KIAA0513 SNAP91 HOXB5 HTRA2 MYLK3 TMEM220 IKZF1 TYW5 SYCE1L IRX5 TMEM200B EXOC8 DPYSL5 PPIP5K2 ZNF250 RFPL4B PDZD7 CCDC62 TAPT1 METTL27 EPC1 ARHGEF10 SCN11A HSPA6 INHA PKD1L3 KCNK13 RNF103-CHMP3 F3 RAB20 DLL4 LAG3 DBNDD2 GARIN1A ENPP7 HEYL ALS2CL LRRC20 RPRM HLA-DMB CAVIN1 CAMK1D CA5A VASH1 MPP4 VEPH1 PRDM15 AQP7 SESN2 FAM110A RNF111 CCDC122 GRAMD2A TRIM68 POGLUT1 CEP85L POPDC1 THAP2 KLF15 TRPM5 TFPI2 PRND DPEP1 ZNF799 SIDT2 PELI1 TRIM54 SFRP1 ENO2 SIM1 NR2E1 MYBPC1 TUSC1 JAK3 MIP HSPA1B ZC3H13 ABHD6 PRR13 PROX2 GUCY2D IGF2 OTOG WBP1 VAV3 FA2H CACNA1I NUP210L GABRR1 LTB FGD3 SMIM10L2A CYP2U1 TTC34 ZKSCAN4 ZC3H8 LYSMD4 LHFPL4 GLCE CDKL4 ZNF143 SCUBE2 SENP1 TENT5A BRD4 SWSAP1 CREBL2 PCYOX1 TMEM272 EYA3 MATCAP2 OPA3 CC2D2B LCT MLYCD WHAMM SH3RF3 NTS CDHR4 AGAP5 SHISA3 HOXC6 LRFN4 MEIS1 EFCAB5 ELP5 CLEC18B YBX2 PLBD1 PFKP HERPUD1 HUNK CGNL1 THSD1 DNAH2 JDP2 MYB CMYA5 EMILIN3 SLC35E4 FAT2 ITGA9 FOXD4 ARHGAP31 SPMIP3 TNFSF11 SERPINF2 LAMA2 RENBP JAG2 NPC1L1 COLEC11 RHOD PKDREJ INHBC PNLDC1 CCNK MAST3 GGT6 GARIN1B OTUD4 PROC NHSL2 GPR153 HOXD12 SLC26A7 ALB VLDLR TCF19 EDARADD NOL3 SHISAL2B DUSP4 PRR14 DKK3 PEX5L LBX1 ERVH48-1 PIGM SHC1 H2AJ DAND5 IFT74 CHST9 SLC10A3 EDA PARP9 RAB33B NRIP1 SHANK2 INSIG1 CRHR2 BIRC3 OTOA TRIB2 DLG4 RMI1 POU2F3 TMEM217 C1QTNF12 DQX1 PTPN6 HDAC9 PLAC8 KCTD11 TCEA3 COPZ2 SIRPA CSTF3 ALDH8A1 PALMD BPIFC POLR1G PIK3AP1 CYP26B1 SHROOM2 GIPC2 MYO7B GOLGA8M KDR C1S LTN1 LRATD2 NCKAP1L ADRB1 FMN1 HBEGF CAPG NKAPL NLRC4 NR2C2AP DNTT ZNF319 ANKRD33B METTL25B SHC4 LRP8 FOXG1 SBSN SLC7A8 MYPN SUSD2 SIDT1 FOXJ2 PLCB2 MEIOSIN TH SERTAD1 STAT5A PPP1R26 USHBP1 CACNA1F C6orf132 BEND4 PEAK3 RFX3 TTC9C UNCX ACRBP FGFBP3 FOLR1 RAB3A RHOC ATP1A2 SECISBP2L CCDC89 PAX2 ROR1 PEX3 ZFP37 TMEM170B SLC25A18 REM2 DUSP16 RASA2 EN1 TAF13 IQSEC1 FST TSC22D2 RWDD2B GIP MINPP1 APOLD1 LRIF1 CALCOCO1 RNF11 TSPAN15 FMN2 PKNOX2 APOL4 PSMC2 CPOX ABCC3 FZD1 GADD45G PRKX PKD2L1 LST1 FES PLXNA2 CRYAB SKIDA1 FRZB MINDY1 ZNF654 MOK TREML2 APH1A CCDC116 LINGO3 DCDC1 BMF NCR3 SCAND3 INHBA MANSC4 GOLGA8R ZSCAN26 C3AR1 CRYBG1 SLC25A35 ELMO2 BCL7C SEC24A POMGNT2 HOXC8 IGDCC4 MGAM BTN3A3 ZNF232 PRSS12 KLF11 PWWP2A NAA80 ADCY1 BOLL ASNS IGSF6 SCN2B PAX5 ZNF71 BTK NTRK1 TRHDE DHRS2 ERCC6L CFAP210 LRRC7 DLX5 REV3L HRH4 PNMA6E PEX11A PHETA2 COQ10B LSM1 GPRIN1 CHST10 TRAM1L1 PJA2 PEAK1 DLX2 KLHL28 OSBPL5 GPR173 BAMBI MIXL1 ZNRF2 ZNF157 GRB7 LTA ENO3 SP8 ZBTB42 FOLR2 C4A TSHZ3 BNC2 TTC9 ZNF41 FGF8 PLEKHG3 EMX1 SMPD3 CA14 ZNF473 DUSP13B GASK1A HFE TRIM21 DSG1 PHETA1 ITGAL FURIN ATOH7 MUC1 COL9A3 EOLA1 ERMARD ZNF571 AQP3 KLHL41 PNMA8A ZNF704 TBX3 EPN1 DDX60L CIROP IMPG2 ZNF862 LUZP4 ADPRM ENKUR PLEKHG6 ATAD3C GPR19 MMRN1 B4GALNT2 IZUMO4 VSTM5 DLEU7 CCDC9B PPP3CC PPEF1 TNS3 ANPEP AVPR2 SPATA31G1 LDLRAP1 SLC29A3 TRIP10 LY6G5C ULBP1 HFM1 CRTC2 PGBD5 MAGIX GFRA3 HIPK3 ZC3H12A PORCN ISL1 DENND1B RASGEF1A ESYT3 AP1M2 MEIG1 TP53INP1 RGS9 SLC7A7 PTAFR PBLD MYOF SPPL2A MTMR11 MTMR4 DAB2IP LIMCH1 ZNF738 GLRX2 ZKSCAN8 ATL1 PIP4P2 SATB1 SV2A PXT1 PON1 KCNMB3 ZNF449 NAPSA XYLT2 ZNF846 TRIM56 USH1G ALDH1B1 AMZ1 CCNP PTHLH SLC35F3 DEGS2 VWA7 CCN6 WNT3A ANKRD12 GOLGA8O USH1C AXIN2 CRB1 OTUB2 C12orf60 EEPD1 RAB11FIP5 HOXB4 TMEM102 SYT17 GCNT4 WDR88 PNMA3 RAB13 AXL NFE2L2 DMP1 TZMP1 SFTPB TMEM44 ST6GALNAC6 ADAP2 RNF128 USP51 ZFHX2 BNIP5 BAG4 LPAR5 C1orf54 HAAO MYOZ3 IRX6 RNF168 MED7 CDKN1A MTRFR CFAP141 SEMA6C ERBB3 MRC1 PIP5K1B NPR3 RHOH DET1 CFAP46 ANXA1 HIGD2B ERFE CLDN12 HIP1 NR4A3 SCPEP1 LRRC40 ST3GAL5 LRRC71 TULP2 NPPC ZFP36 NUTM1 PAK3 GPR37 SDCBP LRRTM2 TF DLX4 CD36 SMIM14 RHOB SLCO2A1 ART4 FBXO16 MOGAT2 MRPL46 P2RX1 TET1 SMAD6 PTGR2 SGTB AAK1 KDM4F KCNJ4 MGAT5 ZBTB38 ADCY10 RSPH4A H2BC9 TMEM237 HARBI1 BLVRA SLC6A6 ROM1 SLC4A9 LINGO1 SH2D3A NSMCE3 STARD8 SLC29A2 BRS3 HNRNPU SAMD5 TENT2 FZD10 RNF103 MAT2B TRIB3 NANOS3 ARMC12 FAXC HS6ST1 NMUR1 GIMAP8 CDHR1 PLEKHS1 ITGA11 ZNF487 PLAC8L1 BCL6 BSCL2 RAB6A H1-2 SYTL4 FBXL8 HOXD11 INSR TMEM88 CGRRF1 ZNF554 HOXA1 IRS4 SLC9A1 CLN8 ALX4 TRPM2 SPATA21 IQSEC3 CRIP2 CDR2L CLDN7 CHIC2 NDUFAF7 WBP4 WWC1 SUSD4 PRKCH C1QTNF1 LCK BCL6B AMIGO1 ACTRT3 ATP2B3 SLC26A5 BCL2L15 PAPLN NCF1 COX20 ADGRF3 COL3A1 ANXA2R SPX FOXD3 OGDHL UNC79 ASB15 H4C1 UTS2B TGS1 PLEKHA2 KCNN3 NEUROD2 RHBDD3 LRRC19 LNP1 FXR2 NOTCH4 ISLR2 PRCD COL16A1 ZFYVE26 ANKS6 ZNF333 BCL2L14 TADA1 NAIP PTPRB CAMSAP2 COL2A1 UGDH CUBN BCL9L STAR MED19 FNDC11 FOXJ1 HK3 SOSTDC1 P4HTM C2CD2 SLC23A1 MMRN2 MYL11 PPP1R14C CELF5 TAFA2 MAP7 KCNAB2 NCK2 LRRC37A3 LRRC3 ATG3 ERP27 ADGRF4 SIAH1 SPOCK2 GARIN5B ASGR1 APBA1 CDKN1B TSHR CILP LRRIQ4 ERBIN TMEM51 ZNF836 PRSS21 SHC3 CLIP1 NHLH1 ZAN CALCR JMJD4 CORIN PRDM2 RUNX2 POM121L2 CFAP43 NOS2 XYLT1 MSH4 SLC39A2 ZNF517 BEST2 CREB3L4 TIPE1 PRR11 CFLAR FNDC1 KCNK18 MPP3 MYO3A CDH1 H3C1 ABTB3 S100P ZNF785 TRARG1 KIF21B CHRNA1 SGSM1 MYRFL CLIC1 USP31 ARHGEF40 IGSF11 WDR49 ST3GAL1 CNR2 ZFP69 PIK3CA RMND5A TMEM117 NR5A2 LGSN COMMD1 MFAP3L AMPD1 DENND2D ZNF219 BCL2A1 NSG1 TIMP4 ARHGEF4 MPPED1 RD3 RAB42 CBX4 SHBG SNX3 CRYGD SPTBN5 PLXDC1 SLC2A4 PSME3IP1 CISH SHISA4 PKIB GATA4 B3GALT2 EVA1A HEY2 ASPRV1 UBA7 TSPAN18 SLTM FAM120AOS IPCEF1 C5orf63 MAPK7 SLC16A14 CHD9NB TNS4 PEX13 CIDEC MCHR1 SYNPO2 SLC38A5 FRRS1 CAMKK2 NEB SYT6 KCNH6 RARG AIFM3 ZUP1 ATP2A1 OPALIN HSPB8 TMT1A DR1 C1orf185 SLC17A9 POU5F2 AJUBA MAP3K19 VPS54 ATOSA DNAJB13 TTC24 KCTD12 PCGF1 B3GALT1 CFP WDR7 ZNF280A SLC51A NUDT10 PKIA CATSPERT SPDYA ASTN2 CXXC4 TNRC6B NRARP KATNA1 KIAA2012 TUB OTULINL HESX1 CX3CR1 NPR1 CD200R1 BLNK DNAH10 DOC2B GFI1 SPTB EDN3 EP300 TRPM6 SECTM1 SERPINB9 TTC32 SLC9B1 H4C9 LOXL3 STON1 MCF2 SLC36A1 RGCC RFX6 RIOX1 NHLH2 KSR2 PIP5K1C PIPOX NKX2-5 C1orf74 SGPL1 MBP TET2 CYP24A1 SYT8 CD99L2 CSRNP3 LTBP2 PEAR1 CTSS FGF11 PLIN2 H2BC14 CTAGE1 PPP1R16B CNNM1 MCF2L EFCAB8 ISM1 ATOX1 CCR4 BBOF1 NOL6 ZSCAN16 PDE7B PEG10 LY6G6C RDH13 SYK RETSAT CABP4 TMEM41B ZMIZ1 RNF152 FOXP1 SLC18B1 CCDC80 TIPE2 C9orf43 SPATA9 CCDC17 VSIG10L BTN1A1 ZNF608 TMEM74B PURA NPY5R ADGRB3 PROZ PPP1R18 TIMP3 AMBRA1 CRAMP1 ENG IFFO2 RYR3 RELL1 RTL6 ZEB2 ZBTB41 MAP3K12 DOC2A PIERCE2 BACC1 SYTL2 P2RX4 PDCD1 KLHDC1 TAC3 GRID1 MTRF1L ERCC6 ST3GAL3 CNTNAP1 C1QTNF6 LAX1 SP6 CAGE1 WAS GPR142 PITX1 GRHL3 TSKU MOB3B FCGBP SLC35D1 PMP22 TMEM187 FILIP1L LEFTY2 ZNF879 COL20A1 PAPPA2 QPCT PIK3CB CCDC184 ERVMER34-1 IGFBP6 SNPH KLHL13 SLC22A15 FAM20C FLRT3 SOX12 LMX1B SCNN1A GANC NIM1K ELF1 ZNF281 TCF4 TNF GLIS1 GPR156 SERPINE1 KRT10 KANK2 HID1 AMER1 PHACTR4 RHOBTB3 PTPN22 PINLYP SP7 SLU7 C3orf70 ITIH6 RHEBL1 FAM86B1 LRIT3 ZNF10 PTGDR2 PIP5K1A RC3H2 SOCS4 KCNRG SETD3 CATSPERE PCYT1A ZNF891 RAB3D GFPT2 ADGRG5 BRD3OS HOXD9 MYOM3 PMEL CORO1A ZDHHC11B FITM2 FBLN7 ADCYAP1R1 ABCB6 SLC25A12 PRR33 GAD1 ZNF816 AQP4 CSAD C1orf53 CDC50A ABCA1 INSYN1 UROC1 HCAR1 SLC16A3 RAPGEF5 KDELR3 ST8SIA2 CACNA2D4 NR5A1 FRMPD1 MLLT11 PIANP LPL KBTBD11 INHBE DYNLT2 BRME1 ZSCAN5C ANO9 F11 GABARAP DSG3 DHH TNS1 VPS45 GDPGP1 KCNJ11 ATP7A RTL9 RAPGEFL1 ZNF488 MARVELD2 S100A5 SHOX2 PTGES AP3M2 POU3F1 GCNT1 IFITM10 ZG16B SH2B3 SALL1 CD226 TMF1 PRSS3 ALOX15 WNT7B TBCC MORN3 IGIP ARHGAP30 VGLL2 CPA4 MAIP1 MTHFR SMIM43 PAQR9 BORCS6 ELAPOR1 PPARGC1B ZNF831 TMEM87A TSPAN14 ZFHX3 PHF24 ATF7 ZDHHC13 GAB3 PRR5L SH3PXD2B FOXH1 KLKB1 CHRNB1 ZNF516 ARID1A EFHC2 SMOC1 PRUNE1 SPATA31H1 PDK4 RNF144A PLEK ARHGEF38 ASF1A RNASEL ADAMTS4 PRRX2 DNAH12 WNK4 LDB3 ALPP KIAA0825 MSX1 MIGA1 CGN PLEKHA6 SLC6A13 FZD8 MPIG6B SMCO3 FILIP1 CCR7 VAMP5 TFPI ZNF644 GLI2 IL12RB2 COL10A1 ALX1 RPRD2 ITGA1 FHOD3 PITX2 CUEDC1 MAP3K7CL ZNF32 TRAPPC6B LZTS1 FRMD8 CDKN2C KCNC1 SLC16A7 CCNT2 HPD OPTC USP45 DAPP1 AHRR GDF15 BBS4 RGPD8 C9orf72 ARL9 WHRN MFHAS1 TLX1 MKX FKBPL CTCFL NIPAL1 EFHB TOGARAM2 OSTN RAB2B CCNJL NTNG2 POLR2A MATN3 JMJD1C FRYL LPCAT1 ZC3HAV1 FAM107B ATG9B SAXO5 TERT ST6GALNAC1 POPDC3 KCNN4 H2BC3 EHD3 COMMD3 DGKA ZBTB26 C2orf42 FOS CD2 MEST MMP14 FBXO8 HSPA1L ARHGEF28 TRABD2A C16orf54 NRG2 FBRS PHF21A RWDD4 TNNI2 TAGLN PRSS33 PLEKHG4B HOXC9 BTLA TIGD7 THBS2 HOXA7 C2orf78 DNAAF1 PRAG1 TSPAN1 ARHGEF33 VSTM4 RFTN2 LOC728743 DNAI4 ACP5 TKTL1 RSPO2 ISM2 CCDC180 ANGPTL1 CENPI LSM14B TDRD1 ARHGAP4 NAP1L3 PUS10 OMG IL16 OVGP1 RNF212B SMYD1 UNC13D RESF1 ANKRD65 ATP1B2 CPNE5 L1CAM TTC23L TWF1 CHST12 ESRRB ZNF684 EVPL LGI1 SAP30 TBX15 HDIP1 SEC31A CLMB TNKS2 GRK5 EED TMEM37 SPAG6 STN1 COLGALT2 ASAP2 MANSC1 LRRC41 CYBRD1 BMPER RBM20 MYC ZNF30 GPER1 CBX8 SLC35G6 FAM241A ZFP1 HOXD13 FCER1G MTCH1 CEBPB SMIM10L2B EZHIP LIN54 NUTM2B PXDNL OSGIN2 EVX1 RECQL ZNF705A PLB1 F2RL2 MED13L SLC26A2 FNDC5 GALNT12 DLG2 GARNL3 DSG4 OSR1 LAPTM5 ACTR3C TFE3 DNAJC5G LSP1 M1AP KRT24 SYN1 KBTBD3 CARMIL2 NGFR AK5 NLGN3 EFCAB14 LCP1 TOP3B ENPP4 HECTD2 CTDSPL SEMA3C ZNF12 ZNF699 POU5F1 CXADR ERC1 ITIH1 SKAP1 MMP11 ADAMTSL4 SIPA1 PRSS22 CCNJ PPM1J SYNPO2L MYH15 NUDT18 MYL12B FKBP5 KLF13 IRAG2 TSLIG2 CDKN2B ZNF385A CDKN1C LYPD6 MYH3 ZNF185 DCLRE1A SSTR2 PRPH2 ZNF410 GGCX ABCC8 GABRR2 SAT2 FGD1 WFS1 GNG11 ORMDL2 MKRN2 ITGB1BP2 ZNF827 ZNF75D INO80D MYLK4 ZNF45 ZNF214 WDR6 CCDC7 DCAF10 FREM1 RINL APOM HOXB6 MTTP BAHCC1 ZC3H12D ANKRD40CL FAM227B ELAPOR2 MIER1 ARHGAP44 PNMA6F PRDM1 CD247 HES1 GNG5 RORC SLC6A9 PIK3R3 GPR183 DNAAF9 SLC8B1 FMO5 SRGAP3 ANKRD22 PGBD1 LENG9 ANKMY1 ADM TRABD2B NYNRIN ABCA12 F2R ARHGEF10L MCM9 NPTX1 BHLHE40 DOK1 ALPG SCARA5 PRR22 GJB1 HOXC13 LRP2 ITGAV RUFY3 HEATR9 GPR179 SIRT1 CNTD1 QRFP BST1 ERVW-1 VPS33B ZNF813 EXPH5 RIN2 TMEM41A ETV7 FGD2 ULBP3 CCDC61 ST14 ST6GAL1 RPS6KA2 RNF135 NXPH3 AGL FUT3 JUND CD4 ZNF624 IL18R1 C7orf33 A4GALT PLCH2 BAZ2B ZBTB6 GOLGA6L7 N4BP2L1 APCDD1L RASA3 HDHD3 DNAJC12 MIDEAS SESTD1 STARD5 SYNGAP1 AVIL CCDC30 HDAC11 KCNG1 DNAJC2 GPR45 HOXB2 SEMA7A GCNA EEIG2 MEX3B MEGF11 PGBD4 RPGRIP1 DNAJB1 ZNF287 ANAPC10 ZBTB7B PHF13
